Paper: PMC11894103
Source: Rummagene, which extracts columns of genes from supplementary tables. Genes are given as human symbols even where the study used another organism, and not in the table's order.

Column: 41598_2025_92593_MOESM1_ESM.docx-1-Primer_human
Genes (11): AIF1, C1QA, GAS6, GPR34, IL10, IL18, IL6, P2RY12, PROS1, TMEM119, TREM2
